Paper: PMC10733275
Source: Rummagene, which extracts columns of genes from supplementary tables. Genes are given as human symbols even where the study used another organism, and not in the table's order.

Column: 12672_2023_Article_843.nxml--Factors
Caption: the biology of urological cancers via multiple molecular pathways (see Figs. 3,4,5 and Table **2**)  RNA modifying regulators of m6A in Urologic cancersMETTL3METTL3METTL3METTL3METTL14FTOFTOYTHDF1YTHDF2IGF2BP2IGF2BP3METTL3/YTHDF2FTOFTOYTHDF1METTL3/14WTAPRBM15FTOALKBH5IGFBP1IGFBP3
Genes (9): FTO YTHDC2 YTHDF2 ALKBH5 METTL16 YTHDF3 YTHDF1 ZC3H13 YTHDC1

Column: 12672_2023_Article_843.nxml--m
Genes (11): IGFBP1 WTAP YTHDF1 FTO YTHDF2 IGF2BP3 IGFBP3 ALKBH5 METTL14 IGF2BP2 METTL3
